Paper: PMC4297966
Source: Rummagene, which extracts columns of genes from supplementary tables. Genes are given as human symbols even where the study used another organism, and not in the table's order.

Column: srep07830.pdf-0-Table_1_The_ten_most_frequently_cited_genes_related_to_mifepristone_activity
Genes (9): IL1B VEGFA NR3C1 TNF IL6 PRL CYP3A4 INS PTGS2

Column: srep07830-s2.xls-Sheet1-Gene_Mention
Caption: Supplementary InformationSupplementary Dataset 1
Genes (306): IL1B MMP11 MAP2K6 KLRC1 CD69 CDK2 CYP2C9 NGF SOCS1 TCF7L2 ACE CREB1 PIBF1 SLC9A2 NPY IFNA1 TG CD68 CYP2C19 EDN1 CYP27A1 NLRP3 GRIN2A CYB5A TRPV4 SULT1A1 SLC12A2 SLC39A14 CYP3A5 NCOR1 NELFCD UGT1A6 SLC2A1 PLG PAPPA ABCA1 ERBB2 SCN9A ANGPT2 REN DUSP1 NCOA4 DDIT3 LPP CXCL1 FPR1 PI3 MMP10 IGF1R ALDH1A1 CALCRL KLF9 CYP1A2 PCK2 CSF2 NCOA2 ROCK1 LRP1 SLC1A3 SLC6A3 SLC9A1 TNFAIP6 CXCR4 H6PD LIF KLF11 C5 CLDN8 RB1 STAT4 TLR4 MUC5AC NPAS4 EFS CD40LG EFNA5 JAK1 IL3 GCLC FKBP4 CALR CA1 CCK AHR RPS6KB1 WNK4 FUT9 FOLR1 CTLA4 CXCL12 CD4 PYCR1 DDIT4 WNT1 UCP2 CAT RXFP2 STK11 PTGS1 ZMYND10 IGFBP3 TRPV6 SERPINB2 GFAP USF1 FGFR2 RHOD CD80 MSX1 CYP3A4 TLR2 NCOR2 SLC25A29 IL10 SLC13A3 TRPM3 SLC1A5 SOCS3 FOXO3 CYP2A6 EGF MX1 GHRH NPPA CD63 DMBT1 CDH11 TNFSF10 FBXO32 ITGA2B HSD11B2 PXN PTH1R TNFRSF11A EIF2AK3 HAS3 CYP21A2 PTK2 CYP2D6 TXN GAD1 MYC SLCO1B3 HSP90AA1 CYP11B1 C3 IL11 CD44 MUC2 CYP2E1 SOCS2 BAD CYP11A1 CYP3A7 GRIN2B SLCO1B1 AQP1 CCR5 ABCG2 STAT6 IDO1 E2F4 CD83 DLL1 ATF6 SLC2A5 CD28 CD40 DBT PPARGC1A IL13 RAG1 GSTP1 PTGER1 NFKBIA PTPRC KCNK1 CYP4X1 PIP MBTPS1 PLA2G4A FADD CRHR2 MET STAT1 VIM CASP1 PTH CLDN3 SCARB1 VPS4B BCL2L11 PPIG TJP1 ERN1 PABPN1 CD2 TLR3 ANXA1 IGF2 ALDH3A1 CCR2 CD86 TIMP3 FCAR PTGER4 KLRD1 CORT MGMT IL17A CYP1A1 SLPI CEACAM1 AKT1 IRAK2 RAMP2 KLF15 RAMP3 CYP4Z1 TGFB1 SRD5A2 ABCG1 CD58 TNFRSF11B SHBG BCL2 ITGA2 WNT11 HSPA4 GSTA2 C4A RCAN1 ITGA5 FN1 ALOX12 DHFR ANG AMELX IL9 TCEAL1 STAT5B S100A4 ANXA11 ERBB3 BRCA1 ADAMTS2 CA3 GCH1 ZFHX3 SLC2A2 UGT1A1 CALCA HDAC9 SLC9A3 MAP1LC3A PGRMC1 HAS2 FGR CYP17A1 FOSL1 PITX2 SLC1A2 EDN2 CD82 BACE1 SERPINB9 CD8A P2RX4 CCN2 CREM ZFP36 CA2 HDAC6 ITGA11 AGTR1 TTR PTPA PLA2G2A NCAM1 LIFR KLRK1 SOD1 FUT7 S100A10 AREG TGFBR1 CPZ AFM NR0B1 AFP PTGER3 ZAP70 TFF1 CCL5 CNR1 CYP26A1 GAD2 PTK2B HLA-G MIB1 EPO FGF10 KNG1 DPP4 GRIN1 SLC1A1

Column: srep07830-s2.xls-Sheet1-Official_Gene_Symbol
Caption: Supplementary InformationSupplementary Dataset 1
Genes (505): USF1 S100A4 NKX2-1 PTH PTGES CYP3A4 CRHR2 MMP9 IFNA1 TXN CYP1A2 FECH CYP2C9 TCF7L2 TLR3 FASN SCG2 PTH1R KLRC1 ITGA5 UCN3 SLC5A1 EDN1 HTR3A SERPINE1 WNT1 CTLA4 PRLHR LYZ ADAMTS2 CYP21A2 CA1 RCAN1 RAMP3 CSF3 MGMT HSF1 DBH MAP2K6 CYP4Z1 S100A10 SLC2A5 LIF SLCO2B1 ADM FGFR1 MYC GCH1 P2RX7 SLC1A1 FOSL1 CD28 TPH1 VIM KCNK1 NR1H4 NELFCD PABPN1 PRLR PTGFR BRCA1 HNMT WNK4 SPP1 TH CHL1 DPP4 HDAC6 ESR1 SOCS2 TNFRSF11B CALR STAT3 HSD11B2 PGRMC1 FUT9 FOXO3 CTSB CXCR4 LIFR CYP11B1 CCND1 CASP1 KDR IGF1 HDAC9 VWF MAP2 NCOA3 TGFA IGF2 MMP3 ANG CYP2D6 CASP6 ACOT8 ABCG1 PTGDS NR1I3 EREG EIF2AK3 CCNE2 SLC9A1 SLC9A2 GRIN2B ENTPD1 FCAR ITGA2 RXFP2 BCL2L1 PLA2G2A ERBB3 CCL2 NUDT6 KNG1 MUC5AC CHAT SGK1 CCK MIB1 REN DMBT1 SULT1E1 MAPK14 AR CTSD IL4 CYP2E1 CAMK2G ESRRB CYP26A1 C4A NCOA1 AFM IGF1R SP3 ABCA1 AHR TNFRSF11A NRG1 AGT GFAP GNAS H6PD MARK2 MET BAD UCP1 ANGPT4 NR3C1 PTK2B IDO1 NLRP3 TGFBR1 NCOA2 ZFP36 CD63 TXK ICAM1 CXCL10 TNFRSF1A PYCR1 TRPV4 RAMP2 CCNA2 FGF10 STAR HNF4A TG CXCL12 SERPINA6 IL5 PIP CD40 STAT1 CYP27A1 ANXA11 CD44 F3 PTGS1 ZFHX3 SFTPB GRK5 RHOD AMELX IL17A CREBBP BACE1 FBXO32 SLC9A3 KLK2 COMT DLL1 BDNF PNMT PTPRC CDK4 C3 IGFBP3 AKAP13 CASP3 SERPINB9 FGF2 CDH11 C5 XDH CD83 FKBP4 DBT RELA SERPINB2 IL2 CYP19A1 RXFP1 PTPA PPARGC1A ITGA2B CYP11A1 PCNA EGF SHBG KLK10 TRPV6 APP PGR TNFRSF1B DUSP1 MUC2 PRL F2R TGFB1 CYP17A1 CNR1 RAMP1 GAD1 NFKBIA CYP2C19 CD80 MX1 SLC2A1 IRAK2 MAPK9 ALOX12 ABCG2 SLCO1B3 FASLG SFTPC HAS2 BCL2L11 CTSL TNFSF10 GLUL TP53 HSPA4 MAPK1 CYP3A7 UGT1A1 LRP1 ITGA11 NCOR1 CPZ CREB1 ERBB2 ALAS2 CA2 ADCYAP1 SLC6A4 MAPKAPK2 CYP2B6 ATF6 VLDLR GAD2 ANPEP MBTPS1 CD82 RAF1 TIMP3 CD86 EPO FKBP5 PTGER1 ACE ACP1 INSR GCLC TF CAT DHFR PITX2 CYP4X1 PTK2 FUT7 ADAM17 SLC12A2 MAPK8 MSTN NCOR2 NR2F2 JUN FPR1 AKR1C1 NPPA KLRD1 MKI67 CLDN8 ANGPT2 MMP11 SYN1 ERN1 HAS3 FN1 VEGFA CALCR SIAH1 CCND2 CSF1 VCAM1 E2F4 CYP3A5 KAT5 PI3 TPO SULT1A1 TRPM3 NCOA4 CYCS GHRH MBP KLF11 CDK2 LTF IL13 SLC2A2 SLC1A3 TRIM23 CCR2 DDIT4 HLA-G PXN JAK1 TLR4 MPO TIMP1 GRIN2A ILK STAT4 EGFR PAPPA CXCL8 FHIT LPL STAT5B CREM ALDH1A1 CD40LG HDAC2 IGFBP1 SLC25A29 SLC39A14 TINAGL1 CYP1A1 ANXA1 MAPK3 AFP SLC1A2 SFTPA1 CD58 IL6 UCP2 CSF2 SRD5A2 SREBF1 AREG CD2 AKT1 OSM MAP1LC3A IL18 TNFRSF10B UGT1A6 HSP90AA1 GSTA2 PAEP CCR5 CD177 CRHR1 LPP RAG1 TAT EDN2 ROCK1 GHR TNF TJP1 PPARA MAP2K1 KITLG GRIN1 HGF MMP10 EFNA5 CALCA ALPP POMC HDAC3 CXCL1 SLC7A5 TFF1 SOD1 PLG CALCRL NR0B1 BCL2 IL3 NOS1 NOS3 IL10 AGTR1 GNRH1 SLC6A3 PRKACA STAT6 SP1 PPARG NCAM1 PTGER4 WNT11 RB1 GSTP1 SCARB1 SLC13A3 FGFR2 STK11 IL1B TNFAIP6 IL9 EFS TNFSF11 FOLR1 MAOA YWHAZ CD69 CYB5A HAS1 SLC1A5 LEPR SLPI ZMYND10 ZAP70 CD68 TCEAL1 PTHLH CEACAM1 NPAS4 KLF15 CD8A MSX1 P2RX4 FUCA1 SLC22A3 PTGS2 IL11 VPS4B CYP2A6 RPS6KB1 DDIT3 CA3 CRH INS NGF PCK2 SCN9A CLDN3 NR1I2 KLRK1 TTR SOCS1 TLR2 ANO1 ENG CORT ITGAV PPIG KLF9 NDRG2 NPY FGR ABCC3 GSK3B FADD SOCS3 PIBF1 ALDH3A1 FAS PTGER3 PLA2G4A DLG5 SLCO1B1 CCL5 GSR FGF7 CCN2 AQP1 CD4 FRZB
